Paper: PMC4897262
Source: Rummagene, which extracts columns of genes from supplementary tables. Genes are given as human symbols even where the study used another organism, and not in the table's order.

Column: ISRN2015-261476.nxml--Name_of_formulation; ISRN2015-261476.nxml--Batch_code
Caption: X 1F7F8F9F4F5F6F1F2F3
Genes (7): ATP5PF F8 F2 F7 F9 F5 F3
